Paper: PMC12894601 (part 2 of 2)
Source: Rummagene, which extracts columns of genes from supplementary tables. Genes are given as human symbols even where the study used another organism, and not in the table's order.

Column: 12672_2025_4320_MOESM5_ESM.xlsx-KEGG_LMRGs-GeneSymbol
Genes (443): LIPF, PCYT1B, ACOT2, SAMD8, CYP17A1, HADH, ETNK1, LDLR, NSDHL, STARD3, PLA1A, PAFAH1B2, CERS1, LPA, GPD1, DGKA, KDSR, AGK, DEGS2, LPIN2, CERS6, LTC4S, GNPAT, HSD17B11, ACADM, PLPP5, GGT5, ACADSB, PLA2G2E, PCYT1A, LBR, HSD17B6, DGKI, SPTLC3, HPGDS, SPHK1, ADH1C, ALDH1B1, PLA2G12B, CPT2, CYP27A1, PLA2G2A, PLA2G2D, STS, CYP27B1, PLA2G4A, LCLAT1, CBR3, GLA, AGPAT4, HSD17B7, AGPAT2, HSD17B4, UGT2A3, LRTOMT, ACAA2, PTGES2, SOAT1, ALOX15, PLA2G12A, LPCAT2, PNPLA7, UGT1A9, PNPLA2, ECI2, UGCG, PLD2, PCSK9, SGPL1, PLA2G15, SMPD3, CYP46A1, ABCB11, ACSL4, HACD3, EBP, SCP2, UGT2B17, DHRS11, VAPB, HSD17B8, DHCR24, GPD1L, GBA2, LPL, LYPLA1, CYP2E1, GPAT2, PLAAT2, AKR1B1, CYP2U1, PNPLA6, APOA1, ACAT2, CYP3A4, DGKD, ACAA1, DGKG, OLAH, UGT1A6, TBXAS1, GALC, PLD1, UGT1A7, ALOX15B, PTDSS2, ACOT7, PLA2G4B, B4GALNT1, ACOX1, PTGR3, CDS2, HSD3B1, PTGR2, LRPAP1, AGPAT5, DHCR7, PLA2G4F, OXSM, GGT1, ACSL5, ABCA1, SCARB1, ELOVL1, UGT8, PTGES, ACSL6, CIDEB, PTGR1, TKFC, GPX4, MYLIP, GPD2, CH25H, UGT2A1, GPCPD1, HADHA, ACHE, ALOX12B, MOGAT3, HSD11B2, B4GALT6, HEXB, CYP7B1, ETNK2, CYP4F2, ANGPTL4, PPT1, APOH, SGMS1, HSD3B2, CYP3A7-CYP3A51P, ACADL, CYP11B2, ACSBG1, CHKA, UGT1A4, UGT2B10, DGKE, PLA2G4D, AKR1B10, HACD4, LDLRAP1, LPCAT3, NPC1, ALDH7A1, ACER3, UGT2B11, ELOVL6, UGT1A10, CYP2R1, ALOXE3, ACSL1, UGT2B28, ALOX12, PLAAT3, CYP7A1, UGT1A8, CYP11B1, ADH5, ADH7, NEU4, GLB1, AKR1C1, ADH4, HACD1, CDIPT, DGKK, CERS3, PLA2G6, ALDH9A1, MGLL, ACADVL, AKR1D1, PAFAH1B1, PNLIPRP2, ACSL3, CPT1A, LRP1, HEXA, ENPP6, APOA2, HSD17B1, CYP2C9, PLA2G2C, FDFT1, PSAPL1, SC5D, HTD2, PLD3, NEU1, SMPD4, PSAP, UGT2A2, AKR1B15, PISD, CRLS1, SRD5A2, CPT1B, HSD11B1, AGPAT1, LPCAT4, AKR1C3, CYP2C19, PTGS1, CYP3A7, PAFAH2, SORT1, AKR1C8, TMEM86B, PLPP3, THEM5, PAFAH1B3, PNPLA3, NCEH1, SPTLC1, MOGAT2, HSD3B7, CYP1A2, APOC3, ACOT1, PLA2G1B, SCD5, ACER2, HSD17B12, LIPA, AMACR, GPAT3, NEU3, ASAH1, ABCG5, CYP2B6, GDPD1, DGKB, ARSA, DGKQ, AKR1C4, SLC27A5, CYP51A1, GK2, ALDH2, CPT1C, ACACB, FADS2, PLTP, ECI1, SPTLC2, AGPS, ADH1B, UGT2B4, ELOVL7, ADH1A, APOA4, CEL, UGT2B15, CBR1, SGPP2, PHOSPHO1, AGPAT3, ACOT8, FADS1, GM2A, VAPA, MBOAT1, PGS1, MBOAT7, CYP3A5, SCD, EHHADH, CERS4, ACAT1, PEDS1, CYP8B1, SPHK2, APOB, VDAC3, TECR, THEM4, CYP21A2, HSD11B1L, CYP11A1, VDAC2, MOGAT1, LPIN1, UGT2B7, DGAT1, ANGPTL8, PNLIP, CEPT1, LPGAT1, CERS2, CERS5, PNLIPRP3, PLA2G2F, AKR1A1, UGT1A1, LIPG, BAAT, HPGD, ACOT4, ETNPPL, PEMT, GK, GDPD3, PLA2G10, COMT, PLA2G3, CYP39A1, SOAT2, CBR4, CD36, MBLAC2, ELOVL4, ACSF3, LYPLA2, CYP2C8, SELENOI, STAR, PEDS1-UBE2V1, SRD5A1, ADPRM, CYP2J2, TAFAZZIN, AKR1C2, ACADS, GLYCTK, PLA2G5, JMJD7-PLA2G4B, APOC1, PLPP4, PLD4, ABCG8, GBA1, PTGES3, LOC102724197, ALOX5, CHKB, ELOVL2, CERK, CYP1A1, GCDH, HACD2, LPCAT1, PNLIPRP1, GAL3ST1, MECR, PPT2, MSMO1, LRP2, SRD5A3, ENPP7, LCAT, HADHB, PLPP1, CYP4F8, PLB1, DEGS1, SMPD1, LSS, LTA4H, PTGDS, DGKH, NEU2, PTDSS1, ENPP2, ALDH3A2, PLA2G7, HSD17B3, MBOAT2, CHPT1, CDS1, SGPP1, PCYT2, ELOVL3, ACER1, SULT2B1, CETP, ASAH2, EPHX2, SGMS2, ACACA, ACOX3, APOE, FASN, ADH6, NPC2, CYP24A1, DGAT2, CYP1B1, LPIN3, CHAT, ANGPTL3, PLPP2, PLA2G4E, B4GALT5, OSBPL5, UGT1A3, VDAC1, TM7SF2, SMPD2, HSD17B2, PRXL2B, PTGIS, GPAT4, SQLE, LIPC, MCAT, ECHS1, GPAM, UGT1A5, PTGS2, ABHD16A, DGKZ, ACSBG2, APOC2, ELOVL5, TSPO, CYP19A1, PLA2G4C, ACOX2, CYP4F3, SULT1E1, GK3

Column: 12672_2025_4320_MOESM5_ESM.xlsx-genelist-LMRGs
Genes (1166): PLA2G3, RETSAT, PLCG1, SBF1, RAB14, GLB1, KLF5, ETNPPL, ARSF, CYP1A1, NFYB, ACAA1, DGKD, PCCA, TSPOAP1, LRTOMT, IMPA1, AGMO, ABHD6, MSMO1, SMG1, PLA2G7, UGT1A3, CYP1B1, AKR1B15, SGMS2, MLYCD, INPP5A, UBE2I, HTR2B, GK2, G0S2, NCOA1, PTPMT1, PTGES, PRKD3, GPAM, MBOAT7, VDAC1, FMO5, FAM120B, CPNE7, MED31, CSNK2B, PCK1, ARSJ, ABCG2, CYP7B1, MOGAT2, ADH5, SLC44A5, PLPPR2, CPOX, PITPNM2, MED12, CYP1A2, KDSR, NBN, PIGO, NEU3, STARD7, BLOC1S6, PLA2G4C, ACBD7, SPNS2, UGT2B7, IDH3G, PAFAH1B1, PLCB1, UGT1A7, HTR2C, CSNK1G2, LEP, PCYT1B, DECR1, LRP1, GLYCTK, FAAH2, PLTP, ACBD6, TNFAIP8, ABHD16B, PRKAG3, PLA2G1B, DPM1, SUCLA2, PRKAR2B, ACSF3, BDH2, ACAT2, DGAT2, ACSL1, POMC, CBR3, ELOVL7, SC5D, PIGA, GPX4, MED25, PIGV, PDHA1, ALOX12B, SELENOI, PLA2G2F, TECRL, CISH, SREBF2, AGPS, UGT2B17, BPNT1, ST3GAL2, RGL1, SMS, AHR, INPP5F, SPTLC2, ACOT13, BECN1, AWAT1, PRKAB2, PLPP6, OXCT2, NR1D1, HSD11B2, PIP5KL1, CYP2R1, BMPR1B, GPAA1, NUDT19, PIP5K1C, MED21, PPARGC1A, PIGC, DGAT1, GLB1L, CERS1, CYP39A1, GNPAT, ORMDL1, ABHD5, MPPE1, PIGS, ACOT8, PDHB, SEC24C, OSBPL6, B4GALT6, BAAT, INPP5B, FABP3, PTPRG, PLIN2, PLA2G2A, ACSS2, INPP5E, IDH1, MED30, PIK3R4, INSIG1, MCAT, ADH4, BPNT2, ENO3, MCEE, PLCH1, STS, NKX2-1, VNN1, WNT10B, PPARGC1B, NTHL1, DGKA, GRHPR, CDK8, CYP17A1, CA4, ACBD5, PAFAH2, ACOX3, ACER2, SRD5A3, PLBD2, ACSL3, GPS2, GGT1, ITPKB, ERLIN2, PEDS1-UBE2V1, MIF, MED26, CHPT1, PNPLA8, TNFRSF21, TXNRD1, PITPNB, LHB, NCOR2, ARF1, ABCG5, PCCB, LTC4S, MIX23, ALOX5AP, ESRRA, SMPD2, ALDH9A1, EFR3B, AMACR, PSAPL1, PIP4K2B, MED13, TTC7B, LRP2, GALR2, CYP8B1, MOGAT3, DECR2, DPEP2, LPIN3, PIGU, CYP11B2, AGK, ADH6, STARD6, SOAT1, ECI2, MMUT, ANGPTL8, CROT, CPNE1, PIGZ, PRKAA2, ACACA, SLC30A5, CEPT1, NCEH1, GGPS1, MTMR3, CRYZ, FITM2, SLCO1B1, DGKH, ARSH, SYNJ1, JMJD7-PLA2G4B, DGKE, STAR, PRKCD, HSP90AA1, ACADVL, INPP4A, THRAP3, DLST, DBI, EFR3A, SLA2, ACOXL, LDLR, CSNK2A2, PCSK9, CPNE3, METAP1, MVK, PNLIPRP2, CYP2B6, PIP5K1A, SNCA, HDHD5, TECR, ANGPTL3, PCBD1, EP300, LPL, FDFT1, CERS3, PLA2G12A, GPD1, ARNT2, EHHADH, PCYT1A, PLD3, PLCH2, FADS1, ARSL, PLA2G4A, NR1H2, SLC27A2, UGT2B10, GNB3, PTGDS, PPARA, ACOX1, PTGIS, ACSF2, ABHD12B, SP1, SQLE, APOB, CIDEA, MECR, SLC10A2, GAL3ST1, SOCS5, PPT2, UGT2A1, SEC24D, BPHL, DEGS2, HACL1, SERINC1, SOCS3, VDAC3, CYP46A1, DPEP3, PPARD, TTC39B, ACLY, PIGT, FABP9, LPCAT4, CDK4, CEBPA, PLCB2, PLA2G2E, CYP27B1, CYP4F22, TRIB3, CAV1, PRXL2B, SGPP2, NEU2, CREBBP, CERS2, IL4I1, CYP24A1, HSD11B1, PIGM, CYP3A7, ITPKC, FAR1, HAO2, APOE, PLD4, ABCC3, CLN8, PHYH, MTM1, CYP2J2, UGT2B4, MID1IP1, LDLRAP1, ME1, PIGP, PLSCR3, ENPP6, CPT1A, SEC14L2, B4GALT5, PI4K2A, SIN3B, SERAC1, NPC1, APOC3, OSBPL10, PLEKHA5, UGT8, ARF3, AGPAT4, UGT1A5, BDH1, LYPLA2, MTMR2, PLPP3, KLF4, MED8, GPAT2, ABCA1, SPTSSA, NFYA, HSD17B13, PIP4K2C, CYB5B, GRHL1, ENO2, PLEKHA4, SMPDL3A, RXRA, ARSD, GSTM4, HMGCS1, GM2A, LPGAT1, PECR, RAB38, OSBPL5, NSDHL, MTMR9, HSD17B1, AKR1B1, PTPN13, FDX2, PRKACA, CGA, PIGY, LDHA, PTGS1, LPCAT2, SOAT2, FITM1, PNPLA7, MED23, FDXR, ARSI, HSPH1, BLVRA, AKR1C2, SERPINA6, TIPE2, GAPDHS, OSBPL9, GLB1L3, MED15, ACAA2, BCKDHB, IMPA2, BMAL1, NCOA3, PHOSPHO1, VAPB, INSIG2, MECP2, STARD10, UGT2B28, GDPD3, ADH1A, ACOT11, APOH, PLCE1, SGPP1, B4GALNT1, MBOAT2, PLPPR4, ABCA3, FADS2, MED4, HACD4, SPHK2, HACD2, B3GNT5, CYP21A2, SEC24B, SLC44A4, TBL1X, MVD, NCAPH2, PI4KA, HEXA, LRPAP1, ETNK2, MMAA, ELOVL3, CEBPB, CYP11B1, SREBF1, CYP2C19, PPT1, ARSG, DGKQ, RAB4A, ABCD1, LPCAT3, ALAS1, FDPS, CTSA, ACO2, NCOA6, LPIN1, APOC2, GPD1L, ALOX12, SLC27A1, ADIRF, UGT1A8, PLIN3, A4GALT, ANKRD1, UGT2B15, PLCB4, CYP2D6, UROS, ALPI, SACM1L, IP6K2, PRKD1, PITPNM1, APOC1, PI4KB, INPPL1, AKR1C1, KPNB1, VDAC2, LCAT, MOGAT1, CA6, HPGDS, ORMDL3, SLC27A3, GCDH, PIK3C2A, CARM1, ACACB, HSD17B2, ODC1, CIDEC, TGS1, ARNT, CCNC, PAFAH1B2, HILPDA, CYP3A5, BMX, NPC2, HYCC2, SLC51B, MIGA1, COMT, PIK3C2B, PGAP4, PIGN, PRKAB1, UGDH, SDHA, DPM3, CPT1B, MTMR7, MTF1, SLCO1B3, RAP1GDS1, HACD1, SLC51A, NFKB1, EGR2, MTMR1, LIPE, PPM1L, PRKAR2A, SLC25A17, ARSB, ASAH2, PTEN, PTGR1, CCND3, LIPG, LTA4H, MTMR10, PLA2G12B, PLPP2, ACSM3, AKT2, CYP4A11, EPHX2, CHAT, ST8SIA5, CERT1, PIK3CD, PIK3R5, PAFAH1B3, SLC10A1, GPD2, ALOX15, DGKK, GABARAPL1, PLB1, FASN, PLPPR5, CA2, TMEM86B, GPX2, ANGPTL4, INPP5K, PSAP, PLA2G4D, OXSM, ACSBG2, AWAT2, SOCS1, CUBN, ALDH3B1, LGALS13, ACOT1, RORA, INPP5D, DDHD1, MTMR12, SOCS6, PLEKHA6, PMVK, ETFDH, PLA2G2C, SDHC, PLA2G4F, PGAP3, FABP12, CHKB, OSBPL1A, MED24, ATG14, NAPEPLD, LCLAT1, HADHA, ACSBG1, HMGCL, HIBCH, ECHS1, MDH2, AOC3, ERP29, REEP6, CHKA, SUCLG2, YWHAH, LYPLA1, ALAD, GK3, MED9, ORMDL2, PRKD2, FUT2, PIK3R3, PLAAT4, ADSL, ISYNA1, MBLAC2, SORT1, GLIPR1, CPT1C, AACS, GDPD5, DLD, UROD, AKR1C8, OSBP, SUMF2, THRSP, CDS2, HPGD, CERK, CYP2C8, PLAAT5, PIGH, ACOT6, OSTC, PRKACG, CHD9, PLEKHA8, HSD3B1, PIGK, HSD17B4, PTGES3, SCP2, INPP1, GPLD1, HMGCR, PLA2G10, MED13L, PNLIPRP3, B3GALT4, NR1H3, LPIN2, NFYC, PLD6, FDX1, SLC44A3, DGKZ, CYP2U1, GDE1, SMPD1, NPAS2, SCD, PEX11A, HSD17B6, HYCC1, SOCS4, PTGR2, MED7, DHCR7, AKT3, TTC7A, FABP4, HSDL2, FMO1, MGLL, INMT, RAB5A, SLC2A4, PDGFRB, GLB1L2, SOCS2, MIGA2, TIPE3, TPTE, PDGFA, PLEK, FA2H, CYP3A7-CYP3A51P, CLOCK, MYLIP, PRKAR1B, OC90, AGPAT5, SUMO2, CBR1, SLC25A20, PCYT2, MAPKAPK2, PLA2R1, AADAT, PGAP2, PIK3CG, APOA5, PLPPR1, ST3GAL3, TPTE2, ACHE, GSTZ1, PLA2G15, ARSA, ELOVL5, CHRM5, GPAT3, FAAH, ECH1, EPHX1, CAPN2, UGCG, ACADS, ABCB4, UGT2A2, CD1D, ALDH1B1, TNF, PEDS1, AKR1B10, PLA2G6, ENPP7, HSD3B2, MTMR14, IP6K1, ACP6, SMPDL3B, PLAAT1, SEC23A, HMGCLL1, LSS, FABP6, PPP1CA, MED17, ABCA2, ITPKA, MBTPS1, MED22, HADH, CERS4, UVRAG, SULT1E1, AKR1C3, TGFB1, TM7SF2, HSD17B12, ABCG4, TAMM41, AKT1, IPMK, HMGCS2, PIK3R6, ELOVL2, AQP8, FABP1, PIP4P1, PIK3CB, PTDSS1, PTS, MFSD2B, GAD2, LPA, PIGW, MTMR6, DOLPP1, LIPI, CYP4F2, ABCG8, HTR2A, SCAP, ZNF467, FIG4, PI4K2B, SRD5A1, ABCA8, CERS5, DGKB, ACOT12, GK, ALDH3A1, MED11, PTDSS2, PLA2G4B, GPCPD1, B3GALNT1, ACOT9, ST3GAL5, MED28, PSME1, ALDOA, UGT1A9, D2HGDH, PLPP4, ALB, PNLIPRP1, PLAA, ETNK1, HTD2, GBA1, PGS1, RDH11, CES1, MED27, CYP4F8, PRKAG1, FAR2, OSBPL3, ADGRF5, BCHE, PIP4K2A, HSD17B11, PLAAT2, GBA2, DHRS7B, HSD17B10, ALDH2, UGT2A3, GPX1, PIP5K1B, LPCAT1, WNT1, SAR1B, HCCS, SRD5A2, ACOT4, SUCLG1, GC, PLCB3, TMEM38B, SCARB1, PEMT, SPTLC3, ACSS1, APOA4, SMARCD3, CDS1, IDI2, PLSCR1, PNPLA5, PTGR3, OCRL, CYP51A1, LIPC, SUMF1, ALDH1A1, ACSL4, HDAC3, HSD17B14, PLD2, CWH43, STARD3NL, PIK3R1, ELOVL1, PNPLA3, IP6K3, PLA2G2D, UGT1A1, FABP5, DPM2, CIDEB, OXCT1, ALDH7A1, HSD3B7, SDHD, ELOVL6, AQP7, SLC44A2, CEBPD, SBF2, ALOX5, MAOA, PLA2G5, FUT1, VAC14, KMT5A, NEU4, ADH1B, TMEM150A, APOA2, NRF1, THEM4, MTMR11, ADH7, FHL2, SCD5, SLCO1A2, MDH1, PRDX6, PLA1A, DGKG, NUS1, OSBPL2, SIN3A, ALOX15B, NR1H4, HSD17B7, MED1, DNAJC19, GATA6, SOCS7, SPHK1, PTGS2, SPTLC1, NDUFAB1, PIKFYVE, NEU1, NAAA, LIPA, UGT1A10, PLPP1, AUH, STARD5, PRKAA1, ST6GALNAC5, PIK3CA, PLEKHA1, DPEP1, MORC2, UBE2L6, PROCA1, ALDH3B2, STARD4, LGALS1, TAFAZZIN, PISD, MTMR8, PLA2G4E, PNPLA4, LBR, PLBD1, EBF1, ABHD4, DEGS1, CYP4F11, DGAT2L6, CSNK2A1, CRLS1, ABCG1, SLC27A5, GLA, CLN3, TIPE1, MED19, MED18, SMPD3, MBOAT1, PIK3C3, TKFC, PGP, PRKAR1A, PLIN1, NCOA2, ACER1, RXRB, ACAT1, CEL, TP53INP2, PIGQ, MED16, CDIPT, SAMD8, NR2F2, ABCB11, CYP11A1, SLC44A1, HEXB, ACSL6, AGPAT1, MFSD2A, OSBPL7, ACADL, FH, ARV1, ALDH3A2, PPARG, AKR1C4, PIK3R2, ABCC1, SEC24A, ATM, TSPO, AGT, CYP3A4, ST6GALNAC6, HSD17B8, PDGFB, DOLK, PNPLA2, ACAD10, UGT1A4, BCKDHA, ABHD3, PON1, PLCD1, GGT5, PLEKHA3, ZNF638, UGT1A6, ACSS3, PIK3C2G, MBTPS2, SPTSSB, RELA, INPP4B, PGAP1, ADIPOQ, CPT2, CYP7A1, PLCG2, PIP4P2, SLC22A5, ACOT2, GDPD1, ACADM, TBL1XR1, PPP1CC, PIGF, EBP, PNPLA6, PITPNM3, ACOT7, CH25H, DHCR24, ACSL5, HSD17B3, DHDDS, AKR1A1, PHB2, PIGX, FABP7, CPNE6, CDK19, PLD1, AGPAT2, CERS6, STARD3, PLEKHA2, ELOVL4, MED10, CYP4F3, ASAH1, PLPPR3, PCTP, RAN, RUFY1, ACSM6, LOC102724197, GBA3, CYP27A1, SGMS1, S100A10, PIGL, GLUL, SOD1, PNLIP, SERPINA12, AKR1D1, CYP19A1, VDR, ALOXE3, PRKAG2, CYP2E1, ABHD12, FABP2, PIGG, M6PR, CHP1, MED14, HELZ2, CBR4, SERINC5, UGT2B11, IDH3B, ACADSB, ACER3, ADIPOR2, APOA1, ABHD16A, ACBD4, TBXAS1, ERLIN1, PRKACB, FGF1, PON3, APEX1, DHRS11, ACAD11, DGKI, SERINC4, HACD3, ADH1C, P3R3URF, TDO2, HADHB, CD36, NUDT7, CYP2C9, H2AZ1, SGPL1, LGMN, INPP5J, CRAT, GPAT4, SULT2A1, PLAAT3, GALC, AJUBA, AGPAT3, PLPP5, MED20, SH3YL1, LIPH, HSD11B1L, PIGB, CYP2W1, RDH16, PTGES2, CYP4B1, SMPD4, TIAM2, NCOR1, IDI1, SULT2B1, PON2, PPP1CB, OSBPL8, CETP, ACOX2, MED6, MED29, VAPA, CYP4A22, ENPP2, SYNJ2, THEM5, PIAS4, ARSK, DDHD2, MTMR4, LIPF, ADPRM, OLAH, ECI1

Column: 12672_2025_4320_MOESM8_ESM.xlsx-limma_diff-Unnamed_0
Genes (370): KIF2C, NEURL3, NR1I2, ACSM2A, IGF2BP1, CDT1, CXCL8, LGALS3, OTC, ALDH1L1, EPO, GCGR, SLC46A3, LMNB1, BAMBI, CDKN3, NT5DC2, ITPKA, FETUB, ALDH6A1, SPINK1, CRP, ADH1B, HSD11B1, QSOX1, PGC, TMC5, UBE2T, GAL3ST1, SEC14L2, CDK1, SUSD4, CCNB2, CES2, CCL16, LAPTM4B, HP, ACSL4, CTHRC1, FAM241B, IGFBPL1, HJV, TTLL4, HSD17B6, BICC1, SOX4, DMGDH, HJURP, CYP2A7, CENPA, MMP7, DEPDC1B, LPCAT1, GNAZ, IER3, KRT19, MTHFD1, SELENOM, FOXM1, PDK4, SAA1, SULT1C2, B3GNT3, HMGA1, AURKB, CLGN, UBXN10, SULT1B1, TREM2, PHLDA2, RAB34, NEK2, S100P, PFKFB1, GPC3, THRSP, UGT1A4, DNASE1L3, STK39, TTC36, KIF20A, CDO1, SPARCL1, HID1, SDS, VNN2, G6PC1, PRR11, PAGE4, AZGP1, RAP1GAP, CENPW, BTNL9, SULT2A1, ELF3, ANXA13, ABCA8, IL4I1, RECQL4, AGR2, MT1X, SMIM32, EPS8L3, HPR, KCTD17, KIFC1, FBP1, CLDN4, SPP1, SPP2, RDH16, ZWINT, UPK3A, AFP, SPINT1, ASPDH, TESC, AGXT, MKI67, CTNND2, VIL1, GPT2, LECT2, RBP7, CYP1A2, ADH4, CFHR4, AQP9, GRAMD1A, CKAP4, CENPF, IQGAP3, TMEM51, EPCAM, IGF2, TRIP13, CCNB1, ECM2, NOTUM, BPIFB2, HAO2, APOA5, TACC3, SLC25A47, CCL20, RTP3, FGFR2, DCXR, GTSE1, NTS, LOXL4, HRG, VEGFB, IGSF23, ROBO1, MOGAT2, GPX7, LTB, HSD17B13, GNMT, ARID3A, GOLM1, PLBD1, TSKU, PRR15L, KRT23, S100A9, GINS1, S100A6, BAIAP2L2, DLGAP5, SPATC1L, CDC20, SFN, GSTA2, LGALS3BP, CPS1, HKDC1, BEX2, TMSB10, TROAP, MMP11, ABCB4, KIF18B, CYP3A4, MMP9, KDELR3, IGSF3, S100A14, MSI1, NXPH4, SRD5A2, CYP4A22, GLYATL1, FNDC5, DBN1, H2AX, TMED3, CD24, ACADL, AKR1D1, GLYAT, CAPG, PODXL2, SEL1L3, UGT2B10, CYP8B1, FCN2, PTTG1, APOC3, MAPK13, UGT2B15, PYCR1, ITM2C, SLC10A1, SLC29A4, ASF1B, MYRIP, CYP2C9, UBE2C, FABP4, MBL2, NCAPG, FDCSP, SLC28A1, CENPM, CYP4F2, MEP1A, DAO, KIF12, INAVA, FADS2, MAL2, AKR1B10, PTP4A3, BHMT, LEPR, C8A, F12, SLC27A5, SKA1, CFHR5, PKM, HAO1, SLC6A13, PLPP2, SLC2A6, ETNPPL, NUF2, TNFRSF21, CA9, ELOVL7, PRAME, ALDOB, CYP4A11, MASP2, FGFR3, APOF, CDC6, C12orf75, CDCA8, LRRC1, IKBKE, ACSM5, FMO3, AOX1, CYP1A1, BLVRA, ZIC2, CYP2B6, SERPINC1, ABCG2, DKK1, PCK2, GPLD1, RASSF3, PEG10, SOX9, NR1I3, PLK1, ERICH5, PITX1, MYBL2, HPD, F9, BMF, MISP, TPX2, CA4, TRIM71, CDCA5, AKR7A3, CYP39A1, BIRC5, S100A11, PON1, PAFAH1B3, SLC22A1, CDCA7, MME, CTH, KIF4A, C7, EGLN3, NRSN2, PLG, ANXA10, CXCL1, MUC13, GBA3, PCK1, SPHK1, DDR1, SLC1A2, ACSM2B, ABCB11, SLC13A5, MFSD2A, TIMP1, ADH1C, ANLN, HLF, IGF2BP2, NAT2, DUSP9, OR2I1, CYP2A6, SLC1A5, PLEKHB1, IGFBP1, DMKN, AASS, TRIB3, DSG2, PYCARD, WNK2, LAD1, LIF, SLC1A1, FADS1, POU2AF3, TAT, RRM2, E2F1, TOP2A, AR, ETV4, ADM2, INSIG1, SRC, SLC6A8, SLC38A1, MARCKSL1, CYP2C8, C6, G6PD, PI3, SLC27A2, MDK, DPYS, GADD45G, PHYHD1, SMOX, CEP55, EHHADH, TRNP1, AFM, AP1M2, GREM2, CYP7A1

Column: 12672_2025_4320_MOESM9_ESM.xlsx-rf_lasso_venn-Lasso
Genes (19): MARCKSL1, SPINT1, LPCAT1, CXCL8, SMIM32, LTB, GPX7, KIF20A, KRT19, EPO, PON1, LAPTM4B, CENPA, AKR1B10, LGALS3, S100A9, LEPR, SPP1, ANXA10

Column: 12672_2025_4320_MOESM9_ESM.xlsx-rf_lasso_venn-RandomForest
Genes (55): EPCAM, UBXN10, FADS2, AKR1B10, SPP1, S100P, PEG10, KDELR3, GSTA2, PODXL2, SELENOM, PYCR1, SLC27A2, PON1, LEPR, DPYS, VNN2, HLF, FADS1, GBA3, CRP, ABCA8, GPC3, UGT2B15, CCL20, DNASE1L3, CYP7A1, MMP9, CYP2C8, E2F1, FBP1, TAT, NOTUM, SDS, CLGN, CPS1, TSKU, ROBO1, IGFBP1, FCN2, SAA1, MASP2, SFN, INSIG1, PLPP2, MT1X, BMF, HRG, LOXL4, RBP7, SPINK1, C7, S100A9, CYP39A1, MUC13
